Source: Rummagene, which extracts columns of genes from supplementary tables. Genes are given as human symbols even where the study used another organism, and not in the table's order.

Genes (13): ESR1, GATA1, GTF2I, HOXD10, HOXD9, IRF1, IRF2, KLF15, RXRA, SP2, SP4, STAT4, TBP
Column: cmar-13-2201.nxml--Database
Caption: The predicted ubiquitination substrates of TRIM56 are shown in **Table 3**  Ubiquitination Substrates of TRIM56 in LUAD from UbiBrowserSOS1IL6RTRIM3RYR2PMLSHANK2CRKTRIM8HGS#MPP7

Genes (10): DLG2, H2AX, LEF1, PALS1, SH3BP4, SHANK3, TJP1, TJP2, TP53, TRIM69
Column: cmar-13-2201.nxml--Genes
Caption: The predicted ubiquitination substrates of TRIM56 are shown in **Table 3**  Ubiquitination Substrates of TRIM56 in LUAD from UbiBrowserSOS1IL6RTRIM3RYR2PMLSHANK2CRKTRIM8HGS#MPP7

Genes (10): CRK, HGS, IL6R, MPP7, PML, RYR2, SHANK2, SOS1, TRIM3, TRIM8
Column: cmar-13-2201.nxml--Score_1
Caption: The predicted ubiquitination substrates of TRIM56 are shown in **Table 3**  Ubiquitination Substrates of TRIM56 in LUAD from UbiBrowserSOS1IL6RTRIM3RYR2PMLSHANK2CRKTRIM8HGS#MPP7

Paper: PMC7940991
